Paper: PMC4942571
Gene lists read by software from the paper's tables and supplementary files (Rummagene). Names were converted to human gene symbols, whatever the organism studied; row order is not kept.

Column: ncomms11756.nxml--Gene
Caption: which had been identified as a potential β cell-subset marker by RNA expression analysis (**Table 1**)  Genes significantly expressed in beta cells but with differential expression in ST8SIA1+/− subtypesST8SIA1HCN1DAB1KCND3SIX3ATP8B1KCNJ8SPP1TFF3ITGA1KCNE4RBM43SCN3AABCC9/SUR2*SULF2PON3GSNOXCT1TMCC3NEUROD1*FAM159BMAFB*SPTLC2TNFRSF21G6PC2RFX6*SCGB2A1SLC2A2/GLUT2*HCN4
Genes (24): ATP8B1, DAB1, G6PC2, GSN, HCN1, HCN4, ITGA1, KCND3, KCNE4, KCNJ8, OXCT1, PON3, RBM43, SCGB2A1, SCN3A, SHISAL2B, SIX3, SPP1, SPTLC2, ST8SIA1, SULF2, TFF3, TMCC3, TNFRSF21
